Paper: PMC5352423
Gene lists read by software from the paper's tables and supplementary files (Rummagene). Names were converted to human gene symbols, whatever the organism studied; row order is not kept.

Column: oncotarget-08-8574-s003.docx-0-SAA1
Genes (16): SERPINA1, ABCC1, REG1A, SLC29A1, ABCC5, ABCC10, SLC29A2, ABCC2, ABCB1, FOXM1, ABCC12, DBH, SAA1, SLC22A7, ABCC11, PHGDH
